Paper: PMC9311264
Gene lists read by software from the paper's tables and supplementary files (Rummagene). Names were converted to human gene symbols, whatever the organism studied; row order is not kept.

Column: v1.xml-Table_1-Protein
Genes (18): CCL11, CCL13, CCL14, CCL15, CCL16, CCL2, CCL22, CCL23, CCL3L1, CCL4, CCL4L1, CCL5, CCL7, CCL8, CXCL10, CXCL11, CXCL2, CXCL6

Column: v1.xml-Table_1-Protein_1
Genes (17): CXCL9, IFNL4, IL10, IL16, IL17B, IL18BP, IL1A, IL1B, IL2, IL22, IL23A, IL27, IL3, IL5, IL6, LIF, NPY

Column: v1.xml-Table_2-Protein
Genes (17): DOCK5, EPOR, FGFR1, FGFR2, IL6R, KIT, MMP16, MMP24, NOTCH3, TLR5, TNFRSF11A, TNFRSF14, TNFRSF1B, TNFRSF21, TNFRSF8, TNFSF10, TNFSF12

Column: v1.xml-Table_3-Protein
Genes (28): ATF7IP2, BCL2L13, BCL3, BCL6, BEX3, EHMT1, EHMT2, HDAC1, HDAC2, HDAC3, KDM1B, KDM2B, KDM5A, KDM7A, KDM8, POLH, POLR2D, POLR3E, POLR3G, POLR3GL, SET, SETD6, SUV39H1, SUV39H2, TMPO, ZNF16, ZNF268, ZNF91
